Paper: PMC12650285
Gene lists read by software from the paper's tables and supplementary files (Rummagene). Names were converted to human gene symbols, whatever the organism studied; row order is not kept.

Column: biomolecules-15-01552.nxml-Table_1-Principal_Transferase_s
Genes (8): B3GNT6 FUT8 B3GNT7 FUT2 GCNT1 GCNT3 ST6GALNAC1 ST6GAL1
